Paper: PMC5581431 (part 3 of 3)
Gene lists read by software from the paper's tables and supplementary files (Rummagene). Names were converted to human gene symbols, whatever the organism studied; row order is not kept.

Column: 12974_2017_946_MOESM5_ESM.xls-D_3_BA21_Particulate-Unnamed_1
Caption: UC-ERLIC in the particulate proteomes of age-matched controls and AD + CVD (Additional file **5**)  List of proteins identified in the soluble and particulate brain fractions. (XLS 6489 kb)
Genes (2036): A1BG, A2M, AAK1, AARS1, AARS2, ABAT, ABCA2, ABCA4, ABCB8, ABCD3, ABCF2, ABHD16A, ABHD2, ABLIM1, ABLIM2, ABR, ACAA1, ACACA, ACACB, ACAD8, ACAP2, ACAP3, ACAT1, ACAT2, ACBD5, ACLY, ACO1, ACO2, ACOT7, ACOT9, ACSBG2, ACSL1, ACSL3, ACSL6, ACSS1, ACSS3, ACTA1, ACTA2, ACTB, ACTBL2, ACTC1, ACTG1, ACTG2, ACTN1, ACTN2, ACTN3, ACTN4, ACTR10, ACTR1A, ACTR1B, ACTR2, ACTR3, ACTR3B, ACYP2, ADAM22, ADAM23, ADCY2, ADD1, ADD2, ADD3, ADH1A, ADH1B, ADH1C, ADH5, ADK, ADSS2, AFG3L2, AGAP2, AGAP3, AGPAT1, AGPAT3, AGPAT4, AGRN, AGT, AHCY, AHCYL1, AHCYL2, AHSA1, AHSG, AIFM1, AIMP2, AK1, AK4, AK5, AKAP12, AKAP13, AKR1A1, AKR1B1, AKR1C1, AKR7A2, ALAD, ALB, ALCAM, ALDH18A1, ALDH1L1, ALDH1L2, ALDH2, ALDH3A2, ALDH4A1, ALDH5A1, ALDH6A1, ALDH7A1, ALDH9A1, ALDOA, ALDOB, ALDOC, ALG11, ALPL, AMBP, AMER2, AMPD2, AMPH, ANK1, ANK2, ANK3, ANKFY1, ANKRD24, ANKRD36B, ANKS1B, ANLN, ANXA1, ANXA11, ANXA13, ANXA4, ANXA5, ANXA6, ANXA7, AP1B1, AP1G1, AP1M1, AP1M2, AP2A1, AP2A2, AP2B1, AP2M1, AP2S1, AP3B1, AP3B2, AP3D1, AP3M2, AP3S1, APCS, APMAP, APOA1, APOA2, APOA4, APOB, APOC3, APOD, APOE, APOH, APOL2, APOO, APPL1, AQP1, AQP4, ARCN1, ARF1, ARF3, ARF4, ARF5, ARF6, ARFGAP1, ARFGEF1, ARFGEF2, ARFGEF3, ARHGAP1, ARHGAP26, ARHGAP35, ARHGAP39, ARHGAP44, ARHGDIA, ARHGDIB, ARHGEF2, ARHGEF6, ARHGEF7, ARL1, ARL15, ARL6IP1, ARL6IP5, ARL8A, ARL8B, ARMC1, ARMC10, ARPC1A, ARPC1B, ARPC2, ARPC3, ARPC4, ARPC5L, ARRB1, ASAP2, ASPH, ASS1, ASTN1, ATAD1, ATAD3A, ATAD3C, ATCAY, ATG3, ATG7, ATIC, ATL1, ATL3, ATOX1, ATP12A, ATP1A1, ATP1A2, ATP1A3, ATP1A4, ATP1B1, ATP1B2, ATP2A1, ATP2A2, ATP2A3, ATP2B1, ATP2B2, ATP2B3, ATP2B4, ATP2C1, ATP4A, ATP5F1A, ATP5F1B, ATP5F1C, ATP5F1D, ATP5F1E, ATP5IF1, ATP5ME, ATP5MF, ATP5MF-PTCD1, ATP5MG, ATP5MK, ATP5PB, ATP5PD, ATP5PO, ATP6V0A1, ATP6V0C, ATP6V0D1, ATP6V0D2, ATP6V1A, ATP6V1B1, ATP6V1B2, ATP6V1C1, ATP6V1E1, ATP6V1G1, ATP6V1H, ATP8A1, ATP9A, ATP9B, ATRN, ATXN10, B3GAT3, BAG6, BAIAP2, BASP1, BAZ1A, BCAN, BCAP29, BCAP31, BCAS1, BCAS3, BGN, BID, BIN1, BLVRB, BRAF, BRI3BP, BROX, BRSK2, BSCL2, BSG, BSN, BUD31, C17orf75, C1QA, C1QB, C1QBP, C1QC, C1R, C1S, C2, C2CD2L, C3, C4A, C4B, C4BPA, C5, C7, C8A, C8G, C9, CA2, CAB39, CAB39L, CACNA2D1, CACNA2D2, CACYBP, CAD, CADM1, CADM2, CADM3, CADM4, CADPS, CADPS2, CALM1, CALR, CAMK1D, CAMK2A, CAMK2B, CAMK2D, CAMK2G, CAMKK1, CAMKK2, CAMKV, CAMSAP2, CAMSAP3, CAND1, CAND2, CANX, CAP1, CAP2, CAPN1, CAPN2, CAPN5, CAPNS1, CAPZA1, CAPZA2, CAPZB, CARMIL1, CARS2, CASKIN1, CAV1, CAV3, CBL, CBR1, CBR3, CC2D1A, CCAR2, CCDC18, CCDC47, CCDC51, CCDC6, CCNY, CCT2, CCT3, CCT4, CCT5, CCT6A, CCT6B, CCT7, CCT8, CD200, CD47, CD59, CD5L, CD74, CD81, CD9, CD99L2, CDC37, CDC42, CDC42BPA, CDC42BPB, CDC50A, CDH13, CDH2, CDK14, CDK19, CDK5, CDK9, CDS2, CEND1, CEP164, CEP170, CERS2, CFB, CFH, CFI, CFL1, CFL2, CHCHD3, CHCHD6, CHDH, CHL1, CHMP6, CHMP7, CHN1, CHORDC1, CISD1, CIT, CKAP5, CKB, CKM, CKMT1A, CKMT2, CLASP1, CLASP2, CLCN6, CLDN10, CLDN11, CLIC4, CLINT1, CLIP2, CLIP4, CLTB, CLTC, CLTCL1, CLU, CLVS2, CMBL, CMPK1, CMTM5, CNDP2, CNOT1, CNP, CNRIP1, CNTFR, CNTN1, CNTNAP1, CNTNAP2, COASY, COL18A1, COL1A1, COL1A2, COL4A3, COL6A3, COMT, COPA, COPB1, COPS2, COPS3, COPS5, COPS6, COPS7A, COQ6, CORO1A, CORO1C, CORO2B, COTL1, COX15, COX4I1, COX5A, COX5B, COX6A1, COX6B1, COX6C, COX7A2, COX7A2L, COX7C, COXFA4, CP, CPE, CPLX1, CPLX2, CPN1, CPNE5, CPNE6, CPNE9, CPT1A, CPT2, CRACR2A, CRAT, CRIP2, CRLF3, CRMP1, CRYAB, CRYM, CRYZ, CS, CSE1L, CSNK1A1, CSNK1D, CSNK1E, CSNK2A1, CSNK2A2, CSNK2A3, CSRP1, CST3, CSTB, CTNNA1, CTNNA2, CTNNB1, CTNND1, CTNND2, CTSB, CTSD, CUL1, CUL2, CUL3, CUL4B, CUL5, CUL9, CUTA, CYB5B, CYB5R1, CYB5R3, CYBRD1, CYC1, CYCS, CYFIP1, CYFIP2, CYRIA, CYRIB, DAAM2, DARS1, DBN1, DBNL, DCAKD, DCLK1, DCLK2, DCTN1, DCTN2, DCTN4, DCTN6, DCX, DCXR, DDAH1, DDB1, DDRGK1, DDX1, DDX19B, DDX39A, DDX39B, DDX6, DECR1, DENR, DEPDC5, DES, DGKB, DGKZ, DGLUCY, DHRS7, DHRS7B, DHX9, DIP2B, DIP2C, DIRAS1, DLAT, DLD, DLG1, DLG2, DLG4, DLGAP1, DLGAP2, DLGAP3, DMXL2, DNAH1, DNAH17, DNAH6, DNAH8, DNAJA1, DNAJA2, DNAJA4, DNAJB1, DNAJB2, DNAJB6, DNAJC11, DNAJC5, DNAJC6, DNHD1, DNM1, DNM1L, DNM2, DNM3, DNPH1, DPM1, DPP3, DPP6, DPYSL2, DPYSL3, DPYSL4, DPYSL5, DST, DSTN, DTNA, DTNB, DYNC1H1, DYNC1I1, DYNC1I2, DYNC1LI1, DYNC1LI2, DYNLL1, DYNLL2, DYNLRB1, DYNLRB2, ECHS1, ECT2L, EDC4, EEF1A1, EEF1A2, EEF1AKMT1, EEF1D, EEF1G, EEF2, EFR3B, EGFR, EHD1, EHD2, EHD3, EIF2S1, EIF3A, EIF3B, EIF3C, EIF3D, EIF3E, EIF4A1, EIF4A2, EIF4A3, EIF4E, EIF4G1, EIF4G2, EIF4H, EIF5A, EIF5A2, EIF5AL1, EIPR1, ELAVL1, ELOC, ELP1, EMC1, EMD, ENDOD1, ENO1, ENO2, ENO3, ENOPH1, ENPP6, EPB41, EPB41L1, EPB41L2, EPB41L3, EPHA3, EPHA4, EPHA5, EPHA7, EPHB1, EPHB2, EPHB4, EPHB6, EPHX1, EPHX2, EPM2AIP1, EPN1, EPN2, EPN3, EPPK1, EPRS1, ERBIN, ERLIN2, ERMN, ESD, ESYT1, ESYT2, ETFA, EXD2, EXOC1, EXOC4, EXOC7, EXOC8, EZR, F2, F3, FABP3, FAF1, FAF2, FAIM2, FAM117B, FAM120A, FAM120C, FAM162A, FAM162B, FAM171A1, FAM171A2, FARP1, FARSB, FASN, FBXO2, FDPS, FECH, FERMT2, FGA, FGB, FGG, FH, FHL1, FIS1, FKBP1A, FKBP4, FKBP5, FKBP8, FLNA, FLNB, FLOT1, FLOT2, FMNL2, FN1, FN3K, FOLH1, FRRS1L, FRS2, FSCN1, FTH1, FXR1, FXR2, FXYD1, FXYD6, FXYD7, FYN, G3BP1, G6PD, GABBR2, GABRA1, GABRA2, GABRA4, GABRA5, GABRB1, GABRB2, GABRG1, GABRG2, GAD1, GAD2, GANAB, GAP43, GAPDH, GAPVD1, GATD3, GBE1, GC, GCLC, GDA, GDAP1, GDAP1L1, GDI1, GDI2, GDPD1, GET3, GFAP, GGT7, GIGYF2, GIT1, GIT2, GJA1, GLIPR2, GLMN, GLRX, GLRX3, GLS, GLS2, GLUD1, GLUL, GNA11, GNA13, GNA14, GNAI1, GNAI2, GNAI3, GNAL, GNAO1, GNAQ, GNAS, GNAT1, GNAT2, GNAT3, GNAZ, GNB1, GNB2, GNB3, GNB4, GNB5, GNG10, GNG12, GNG2, GNG3, GNG4, GNG7, GNL1, GNPAT, GNPDA1, GNPDA2, GOT1, GOT2, GPD1, GPD1L, GPD2, GPI, GPM6A, GPM6B, GPR158, GPRASP1, GPRASP2, GPRC5B, GPS1, GPX4, GRB2, GRHPR, GRIA2, GRIA3, GRID1, GRIN1, GSK3A, GSK3B, GSN, GSPT1, GSPT2, GSTM1, GSTM2, GSTM3, GSTO1, GSTP1, GSTT2B, GTF3C1, GTPBP1, GUCY1A2, GUCY1B1, GUK1, H1-0, H1-10, H1-2, H1-3, H1-4, H1-6, H2AC11, H2AC12, H2AC14, H2AC18, H2AC20, H2AC21, H2AC25, H2AC4, H2AC6, H2AC7, H2AJ, H2AX, H2BC11, H2BC12, H2BC12L, H2BC14, H2BC15, H2BC17, H2BC18, H2BC21, H2BC3, H2BC5, H2BC9, H3-3A, H3-3B, H4C1, HACD3, HACL2, HADHA, HADHB, HAGH, HAPLN1, HAPLN2, HAPLN4, HBA1, HBB, HBD, HBS1L, HDAC5, HDHD2, HECW1, HEPACAM, HGS, HIBCH, HID1, HIGD1A, HINT1, HIP1R, HK1, HK2, HK3, HKDC1, HLA-A, HLA-B, HLA-C, HM13, HMGB1, HMGCL, HMGN2, HMOX2, HNRNPA1, HNRNPA1L2, HNRNPA2B1, HNRNPA3, HNRNPAB, HNRNPC, HNRNPCL1, HNRNPD, HNRNPH1, HNRNPH2, HNRNPH3, HNRNPK, HNRNPL, HNRNPR, HNRNPU, HP, HPCAL1, HPCAL4, HPR, HPRT1, HPX, HRAS, HRG, HSD17B12, HSD17B4, HSP90AA1, HSP90AB1, HSP90B1, HSPA12A, HSPA12B, HSPA1A, HSPA1L, HSPA2, HSPA4, HSPA4L, HSPA5, HSPA6, HSPA8, HSPA9, HSPB1, HSPD1, HSPE1, HSPG2, HSPH1, HTT, HUWE1, HYOU1, IAH1, IARS2, ICAM5, IDH1, IDH2, IDH3A, IDH3B, IDH3G, IGL, IGLL5, IGSF21, IGSF8, ILF2, ILF3, IMMT, INA, INF2, IPO5, IPO7, IQSEC1, IQSEC2, ISOC2, ITGA2, ITGAV, ITGB1, ITGB4, ITGB6, ITGB8, ITIH1, ITIH2, ITIH4, ITPKA, ITPR1, ITPR2, ITPR3, ITSN1, JAM3, JCHAIN, JUP, KATNB1, KBTBD11, KCNA1, KCNA2, KCNA3, KCNA4, KCNA5, KCNA6, KCNAB2, KCTD12, KCTD8, KDSR, KIF15, KIF1A, KIF1B, KIF21A, KIF21B, KIF2A, KIF3A, KIF5A, KIF5B, KIF5C, KLC1, KLKB1, KNG1, KPNA1, KPNA3, KPNA5, KPNA6, KPNB1, KRABD2, KRAS, KRT1, KRT10, KRT2, KRT3, KRT4, KRT5, KRT6A, KRT6B, KRT6C, KRT7, KRT75, KRT77, KRT78, KRT79, KRT8, KRT80, KRT81, KRT83, KRT85, KRT86, KRT9, KSR1, L1CAM, LAMTOR2, LANCL1, LANCL2, LARS1, LARS2, LASP1, LCMT1, LCP1, LDHA, LDHAL6A, LDHAL6B, LDHB, LDHC, LETM1, LGALS1, LGALS8, LGI3, LHPP, LIN7A, LINGO1, LIPE, LLGL1, LNPK, LONP1, LONRF2, LRBA, LRP1, LRPPRC, LSAMP, LTA4H, LTF, LYST, LZTS1, MACF1, MACROD1, MACROD2, MACROH2A1, MACROH2A2, MADD, MAG, MAGI2, MAGT1, MAOA, MAOB, MAP1A, MAP1B, MAP1LC3A, MAP1LC3B, MAP1LC3B2, MAP1S, MAP2, MAP2K1, MAP2K2, MAP2K4, MAP4, MAP4K3, MAP4K4, MAP6, MAP6D1, MAPK1, MAPK10, MAPK3, MAPRE1, MAPRE2, MAPRE3, MAPT, MARCKS, MARCKSL1, MARK1, MARK2, MARK3, MAT2B, MBLAC2, MBP, MCCC1, MCTP1, MDC1, MDH1, MDH2, ME1, ME2, ME3, MEAK7, MECOM, MELTF, METAP1, METAP2, MFF, MFN1, MFN2, MGST3, MICAL3, MICOS13, MIF, MIMS2, MINK1, MLC1, MLF2, MLST8, MMS19, MMUT, MOG, MOSPD2, MPC2, MPI, MPP2, MPRIP, MPV17, MRAS, MROH1, MSN, MT-ATP6, MT-ATP8, MT-CO2, MT-ND5, MT1E, MT1X, MT2A, MTA2, MTCH1, MTCH2, MTCL3, MTDH, MTFR1L, MTHFD1, MTMR1, MTMR12, MTMR2, MTX1, MUC19, MXRA7, MYADM, MYCBP2, MYH10, MYH11, MYH14, MYH6, MYH9, MYL12A, MYL12B, MYL6, MYL6B, MYLK, MYO18A, MYO1D, MYO5A, MYO5B, MYO5C, MYO6, MYO9A, NAA15, NADK2, NAMPT, NAP1L4, NAPA, NAPB, NARS1, NAXE, NBAS, NBEA, NBEAL1, NCALD, NCAM1, NCAM2, NCAN, NCDN, NCEH1, NCKAP1, NCKIPSD, NDEL1, NDRG1, NDRG2, NDRG3, NDRG4, NDUFA10, NDUFA12, NDUFA13, NDUFA2, NDUFA3, NDUFA6, NDUFA8, NDUFA9, NDUFAB1, NDUFB1, NDUFB10, NDUFB11, NDUFB2, NDUFB3, NDUFB4, NDUFB5, NDUFB6, NDUFB8, NDUFB9, NDUFC2, NDUFS1, NDUFS2, NDUFS3, NDUFS6, NDUFS7, NDUFS8, NDUFV1, NEBL, NECAB1, NECTIN1, NEFH, NEFL, NEFM, NEGR1, NEMF, NF1, NFASC, NHERF1, NINJ2, NIPSNAP1, NIPSNAP2, NIPSNAP3A, NLGN2, NME1-NME2, NME2, NMT1, NNT, NONO, NPEPPS, NPLOC4, NPM1, NPTN, NRCAM, NRGN, NRXN1, NRXN2, NRXN3, NSF, NSFL1C, NTM, NTRK2, NUCLEOLIN, NUDC, NUDCD3, OAT, OBSCN, OCIAD1, OGDH, OGDHL, OGFR, OGFRL1, OGT, OLA1, OMG, OPA1, OPALIN, OPCML, OSBPL1A, OSBPL8, OTUB1, OXCT1, OXLD1, OXR1, OXSR1, P2RX7, PA2G4, PACS1, PACSIN1, PADI2, PAFAH1B1, PAFAH1B2, PAFAH1B3, PAICS, PAK1, PAK2, PAK3, PALM, PANK4, PARK7, PARP1, PATJ, PBXIP1, PC, PCBP1, PCBP2, PCBP3, PCCA, PCCB, PCDH1, PCLO, PCMT1, PCSK1N, PCYOX1, PCYOX1L, PCYT2, PDCD6, PDCD6IP, PDE12, PDE1A, PDE1B, PDE2A, PDHA1, PDHB, PDHX, PDIA3, PDIA6, PDLIM5, PDPK1, PDXK, PDXP, PEA15, PEBP1, PEX14, PEX5L, PFAS, PFKFB1, PFKFB2, PFKL, PFKM, PFKP, PFN1, PFN2, PGAM1, PGAM2, PGAM4, PGAM5, PGD, PGK1, PGK2, PGM1, PGM2, PGM2L1, PGRMC1, PHB1, PHB2, PHGDH, PHKB, PHPT1, PHYHIP, PHYHIPL, PI4KA, PICALM, PIGS, PIK3C3, PIK3CB, PIK3CG, PIN1, PIP4K2A, PIP4K2B, PIP5K1A, PITPNA, PITPNB, PITPNM1, PITRM1, PJA2, PKLR, PKM, PKN1, PKP4, PLCB1, PLCD1, PLCD3, PLEC, PLEKHB1, PLG, PLP1, PLPBP, PLXNA1, PLXNA2, PLXNA4, PMP2, PMPCA, PMPCB, PNMA6A, PNPLA6, PNPO, PNPT1, POR, POTEE, POTEF, POTEI, PPA1, PPCS, PPFIA2, PPFIA3, PPFIA4, PPIA, PPIAL4G, PPIB, PPIE, PPIL1, PPM1A, PPM1F, PPME1, PPP1CB, PPP1CC, PPP1R1B, PPP1R21, PPP1R7, PPP2CA, PPP2CB, PPP2R1A, PPP2R1B, PPP2R2A, PPP2R5B, PPP2R5D, PPP2R5E, PPP3CA, PPP3CB, PPP3CC, PPP3R1, PPP5C, PPT1, PRAF2, PRDX1, PRDX2, PRDX3, PRDX4, PRDX5, PRDX6, PREP, PREPL, PRKAB2, PRKACA, PRKACB, PRKACG, PRKAR1A, PRKAR2B, PRKCA, PRKCB, PRKCD, PRKCG, PRKCH, PRKCI, PRKCQ, PRKDC, PRKN, PRMT5, PRNP, PRODH, PROS1, PRPH, PRPS1, PRPS2, PRRT1, PRRT2, PRSS1, PRXL2A, PSAP, PSAT1, PSD3, PSMA3, PSMA5, PSMB2, PSMB7, PSMC2, PSMC6, PSMD1, PSMD11, PSMD12, PSMD2, PSMD3, PSMD6, PSMD7, PTBP1, PTGDS, PTGES3, PTGR3, PTK2B, PTPA, PTPN11, PTPN23, PTPRA, PTPRD, PTPRE, PTPRF, PTPRK, PTPRN2, PTPRS, PTPRZ1, PURA, PXK, PYGB, PYGL, PYGM, PZP, QDPR, RAB10, RAB11A, RAB11B, RAB12, RAB13, RAB14, RAB15, RAB18, RAB1A, RAB1B, RAB21, RAB2A, RAB2B, RAB35, RAB39B, RAB3A, RAB3B, RAB3C, RAB3D, RAB3GAP1, RAB3GAP2, RAB4B, RAB5A, RAB5B, RAB5C, RAB6A, RAB6B, RAB7A, RAB8A, RAB8B, RAB9B, RABGAP1, RAC1, RACK1, RALA, RALB, RAN, RANBP6, RAP1B, RAP1GAP, RAP1GAP2, RAP1GDS1, RAP2A, RAP2B, RAP2C, RAPGEF2, RAPGEF4, RAPH1, RARS1, RASAL1, RASEF, RASGRF2, RB1CC1, RBMX, RBMXL1, RBMXL2, RBMXL3, RCBTB1, RDH11, RDH13, RDX, REEP2, REEP5, REEP6, RELCH, RETSAT, RFTN1, RFTN2, RHOA, RHOB, RHOC, RHOG, RIMS1, RIPOR1, RMND1, RNF213, RNH1, RO60, ROCK2, ROGDI, ROMO1, RPA1, RPH3A, RPL10, RPL10L, RPL14, RPL15, RPL18, RPL19, RPL26, RPL26L1, RPL29, RPL3, RPL4, RPL6, RPL7, RPL7A, RPLP0, RPN1, RPN2, RPS10, RPS10-NUDT3, RPS11, RPS13, RPS16, RPS19, RPS2, RPS26, RPS27A, RPS3, RPS3A, RPS4X, RPS5, RPSA, RPSA2, RTCA, RTN1, RTN3, RTN4, RTRAF, RUFY2, RUFY3, RUVBL2, RYR1, RYR2, S100A1, S100A6, S100B, S1PR5, SACM1L, SAE1, SAMM50, SAR1A, SARS2, SBF1, SCAI, SCAMP1, SCAMP5, SCAP, SCARB2, SCCPDH, SCD5, SCFD1, SCN2A, SCN2B, SCN3B, SCN4B, SCRN1, SCYL1, SDC4, SDHA, SDHB, SDHC, SDR39U1, SEC14L2, SEC22B, SEC24B, SEC61B, SEL1L, SEMA4D, SEMA7A, SENP8, SEPTIN10, SEPTIN11, SEPTIN3, SEPTIN4, SEPTIN5, SEPTIN6, SEPTIN7, SEPTIN8, SEPTIN9, SERINC1, SERPINA1, SERPINA3, SERPINC1, SERPIND1, SERPINF2, SESTD1, SFXN1, SFXN2, SFXN3, SFXN5, SGTA, SH3GL1, SH3GL2, SH3GLB2, SHMT2, SIRPA, SIRPB1, SIRT2, SIRT5, SKIC2, SKP1, SLC12A2, SLC12A5, SLC12A6, SLC12A7, SLC16A1, SLC17A7, SLC1A2, SLC1A3, SLC1A4, SLC1A6, SLC24A2, SLC25A1, SLC25A10, SLC25A11, SLC25A12, SLC25A13, SLC25A18, SLC25A22, SLC25A24, SLC25A3, SLC25A31, SLC25A4, SLC25A5, SLC25A6, SLC27A1, SLC27A2, SLC27A4, SLC2A3, SLC30A3, SLC32A1, SLC3A2, SLC44A1, SLC44A2, SLC4A10, SLC4A4, SLC4A7, SLC4A8, SLC6A1, SLC6A17, SLC7A5, SLC7A8, SLC8A1, SLC8A2, SLC9A1, SLC9A6, SMAP1, SMARCA1, SMC6, SMCR8, SMG1, SMIM20, SNAP25, SNAP91, SNCA, SNCB, SNCG, SND1, SNN, SNPH, SNRPD1, SNRPD2, SNTA1, SOD1, SOD2, SORL1, SORT1, SPAG9, SPARCL1, SPCS2, SPECC1, SPG11, SPG7, SPIRE1, SPTAN1, SPTB, SPTBN1, SPTBN2, SPTBN4, SRCIN1, SRGAP2, SRGAP3, SRI, SRRT, SRSF3, STAM, STAT1, STAT3, STAT5B, STIP1, STK24, STK32C, STK39, STMN1, STMN4, STOM, STRN4, STT3A, STUB1, STX1A, STX1B, STX4, STX6, STX7, STXBP1, STXBP2, STXBP3, STXBP5, STXBP5L, STXBP6, SUCLA2, SUCLG1, SULT4A1, SURF1, SV2A, SV2B, SVIP, SVOP, SWAP70, SYN1, SYN2, SYN3, SYNCRIP, SYNE1, SYNE2, SYNGAP1, SYNGR1, SYNGR3, SYNJ1, SYNJ2, SYNPO, SYNPR, SYP, SYT1, SYT2, SYT3, SYT5, SYT7, TAB3, TAGLN3, TALDO1, TBC1D10B, TBC1D15, TBC1D3, TBCA, TBCB, TBCD, TBCE, TCEAL3, TCEAL5, TCF25, TCOF1, TCP1, TCP11L1, TECR, TF, TGM2, TGOLN2, THY1, TIAM2, TICAM2, TIPRL, TJP1, TJP2, TKFC, TKT, TLN1, TLN2, TM9SF2, TM9SF4, TMED7, TMEM109, TMEM120A, TMEM121B, TMEM126A, TMEM205, TMEM35A, TMEM41B, TMEM43, TMEM65, TMSB4X, TMT1A, TMX2, TMX3, TMX4, TNIK, TNPO1, TNPO2, TNPO3, TNR, TNS1, TOM1, TOM1L2, TOMM22, TOMM40, TOMM7, TOMM70, TOR1AIP1, TPD52, TPI1, TPM2, TPM3, TPP1, TPP2, TPPP, TPPP2, TPPP3, TPRG1L, TRAP1, TRIM2, TRIM23, TRIM3, TRIO, TRMT1, TSC2, TSLIG3B, TSPAN7, TST, TTC7B, TTR, TUBA1A, TUBA1B, TUBA1C, TUBA3C, TUBA3E, TUBA4A, TUBA8, TUBAL3, TUBB, TUBB1, TUBB2A, TUBB2B, TUBB3, TUBB4A, TUBB4B, TUBB6, TUBB8, TUBGCP6, TUFM, TWF2, TXNDC5, TXNL1, TXNRD2, TYK2, U2SURP, UBA1, UBA5, UBA6, UBE2D2, UBE2D3, UBE2E1, UBE2E2, UBE2E3, UBE2K, UBE2N, UBE2O, UBE2V2, UBE3A, UBQLN2, UBR4, UBXN6, UCHL1, UFC1, UGGT1, UGP2, UPF2, UQCRB, UQCRC1, UQCRC2, UQCRFS1, UQCRH, USO1, USP14, USP15, USP5, USP9X, USP9Y, UTRN, VAC14, VAMP1, VAMP2, VAMP3, VAPA, VAPB, VARS1, VAT1, VAT1L, VCAN, VCL, VCP, VDAC1, VDAC2, VDAC3, VIM, VMP1, VPS13C, VPS18, VPS26A, VPS26B, VPS29, VPS35, VPS45, VPS50, VPS51, VPS52, VPS53, VPS8, VSNL1, VTA1, VTN, WARS1, WASF1, WASL, WDR1, WDR13, WDR37, WDR44, WDR47, WDR48, WDR64, WDR7, WDR91, WNK2, XKR4, XPO1, XPO7, XRCC5, XRCC6, YARS1, YBX1, YES1, YWHAB, YWHAE, YWHAG, YWHAH, YWHAQ, YWHAZ, ZFAND2B, ZFYVE1, ZFYVE19, ZNF512

Column: 12974_2017_Article_946.nxml--Gene
Caption: pro-immunogenic Cit sites in the soluble brain proteome of AD + CVD subjects (Table **2**)  List of proinflammatory and immunogenic proteins that contain exclusive Cit residues in the soluble brain proteome of AD + CVD. The proteins listed in this table have been previously implicated in inflammatory and autoimmune processes (reference(s) column)CNPGFAPINAKVFGDGSRbLSARHK1NGLSRbDFNPTATVKNEFLADD1RTN3AK1TAGL3SYT7STMN1P2RX7HSP90AA1NEUMMBPSHGRbTQDENPVVHFFHGFLPRbHRDTGILDSIGRFFGGDRbGAPKRYLATASTMDHARbHGFSWGAEGQRPGFGYGGRbASDYKSAHKCTTN
Genes (14): ADD1, AK1, CNP, CTTN, GFAP, HK1, HSP90AA1, INA, MBP, NEFL, P2RX7, RTN3, STMN1, SYT7
